Gene lists read by software from the paper's tables and supplementary files (Rummagene). Names were converted to human gene symbols, whatever the organism studied; row order is not kept.

Genes (14): APOB, GCK, INS, ALB, IRS1, IGF1, TNF, RETN, IGF2, LEP, IL6, ADIPOQ, PPARG, GCG
Column: ijem-17-03-86640.nxml--Display_Name
Caption: datasets, a regulatory network was aimed to construct as clear in Figure 2 and **Table 2**  The List of Differential Expressed MicroRNAs and Their Target Genes (P ≤ 0.05)IL6GCGAPOBAPOB, IRS1, RETN, GCGALB, IGF2ALBTNF, LEP, IRS1

Paper: PMC6678685
